Paper: PMC7808958
Source: Rummagene, which extracts columns of genes from supplementary tables. Genes are given as human symbols even where the study used another organism, and not in the table's order.

Column: mmc2.xlsx-Sheet1-Gene
Caption: Table S1. Differential gene expression based on phenotypic labels, related to Figure 2A positive log (fold change) indicates higher expression in the network subpopulation, while a negative log (fold change) indicates higher expression in the spheroid subpopulation. Highlighted genes were identified exclusively by using phenotypic labels
Genes (175): CLTC FAT1 MARCKSL1 DDX3X NUDCD1 HLA-A BNIP3 LRP10 HNRNPD SLC25A24 CD63 TFF3 ETFB VAMP8 OGFRL1 ISG20 FTH1 CACYBP ASPM S100A4 DNMT1 SRPK1 PABPC1 GLRX TPX2 TFF1 CCT6A MCM4 IPO5 TIMP1 EREG AHCTF1 CD59 MKI67 PRSS2 PARP1 SLCO4A1 MT-ND6 XPO1 ABCE1 BRCA2 ACO1 DLGAP5 EIF4G1 CD46 PRSS23 HSPD1 PNN HLA-C COL8A1 CST4 PAWR SACS ECH1 CST1 KIF11 HMGB3 LRPPRC CDC50A CEP55 CST3 CHML IGFBP1 S100A10 G3BP2 DSP SMARCA5 H1-4 CCT5 DST LMNB1 ANP32B CYSTM1 TSC22D1 CD82 CSF2 LBR SELENOS TFPI CENPF PRKDC PNPT1 CCN2 RGCC SAT1 PGK1 SPTAN1 SQSTM1 HNRNPU TMSB10 NFKBIA HLA-B HSPA4 NDRG1 PLS3 IGFBP4 PABPC4 AGR2 NUCLEOLIN FOS RAD21 SUZ12 DHX9 TPI1 HIF1A MIF RRAD DNAJC9 TFRC IARS1 ALCAM KCTD20 KRT81 MYADM KRT19 HSP90AB1 CCL2 MYOF CTNNB1 TARS1 CAVIN3 MSH6 CTSD TLN1 RPN2 TM4SF1 TFF2 ATAD2 TMEM158 RABAC1 TMSB4X SNRNP200 F3 HNRNPAB SPANXB1 PHLDA2 HPCAL1 PRP4K DEK PLAT SEC61G ILF3 NPM1 CNN3 TMPO PAICS ECT2 TPR EIF4G2 PRDX5 DYNC1H1 CYBA PTPN11 H2AC6 CENPU ANLN CD9 B2M SUPT16H MAP4 EXOC5 SSR4 AREG HSP90AA1 G0S2 TMEM59 KDM1A TPM4 H1-2 CCT3 MAGED2 BST2 CDC37 CCNA2 STC1
